Paper: PMC12547698
Source: Rummagene, which extracts columns of genes from supplementary tables. Genes are given as human symbols even where the study used another organism, and not in the table's order.

Column: Table1.docx-0-Target_gene
Genes (5): BCL2A1, CYP2E1, GAPDH, NR4A1, PPARA
